Paper: PMC11680531
Gene lists read by software from the paper's tables and supplementary files (Rummagene). Names were converted to human gene symbols, whatever the organism studied; row order is not kept.

Column: 12672_2024_Article_1705.nxml-Table_1-Target
Genes (5): ERBB2 ERBB3 ROR1 ROR2 SLC39A6
